Paper: PMC10582499
Source: Rummagene, which extracts columns of genes from supplementary tables. Genes are given as human symbols even where the study used another organism, and not in the table's order.

Column: mmc2.xlsx-Table_S1-Gene_symbol
Caption: and batch correct publicly available gene expression datasets across different microarray platforms (Figure 1; **Table S2**)  Table S1. Gene sets used as inputs into SGFI
Genes (989): AARS2, AASS, ABCD1, ABCD2, ABCD3, ACAA2, ACACB, ACAD11, ACADL, ACADM, ACADS, ACADVL, ACAT1, ACAT2, ACE, ACLY, ACO2, ACOT8, ACOX1, ACOX2, ACOX3, ACOXL, ACSBG2, ACSL1, ACSL5, ADAM8, ADAMDEC1, ADGRE1, ADGRE2, ADIPOQ, AGXT, AGXT2, AIM2, AK3, AKAP10, AKT2, ALDH4A1, ALDH7A1, AMPD3, AOAH, APOBEC3B, APOBEC3G, APOBR, APOL3, ARG1, ARHGAP24, ARID3A, ARSL, ART4, ASAP1, ASPM, ATP5F1A, ATP5F1B, ATP5F1D, ATP5F1E, ATP5MC1, ATP5MC2, ATP5MC3, ATP5ME, ATP5MF, ATP5MG, ATP5PB, ATP5PD, ATP5PF, ATP5PO, AUH, AURKA, AURKB, B4GALT3, B4GALT5, BACH1, BAK1, BANK1, BAX, BBC3, BCL2A1, BCL2L1, BCS1L, BDH2, BHLHE41, BHMT, BID, BIRC3, BLK, BLNK, BNIP3, BPNT2, BRCA1, C1QA, C1QC, C2, C4A, C4B, C4BPA, C4BPB, C5, C6, C8A, C9, CALD1, CALR, CALU, CANX, CASP1, CASP10, CASP5, CCL15, CCL17, CCL18, CCL20, CCL22, CCL23, CCL28, CCL3L1, CCL7, CCL8, CCNB1, CCNB2, CCNE1, CCR3, CD14, CD160, CD163, CD19, CD200R1, CD209, CD22, CD226, CD244, CD247, CD28, CD300A, CD300C, CD300E, CD37, CD38, CD3D, CD3E, CD3G, CD4, CD5, CD5L, CD79A, CD79B, CD80, CD83, CD8A, CD8B, CDC20, CDKN2A, CDKN3, CDS2, CEACAM1, CENPM, CEP55, CEP89, CFB, CFD, CFP, CHI3L1, CHIT1, CHST12, CHST2, CHUK, CKB, CLEC10A, CLEC12A, CLEC12B, CLEC4C, CLEC4D, CLEC4E, CLEC5A, CLEC7A, CLEC9A, CLTRN, CLUH, COA1, COA3, COA4, COA5, COA6, COA7, COL4A3, COX10, COX11, COX14, COX15, COX16, COX17, COX18, COX19, COX20, COX4I1, COX4I2, COX5A, COX5B, COX6A1, COX6A2, COX6B1, COX6B2, COX6C, COX7A1, COX7A2, COX7A2L, COX7B, COX7B2, COX7C, COX8A, COX8C, COXFA4, COXFA4L2, CPT1A, CPT2, CR2, CROT, CRYZL2P-SEC16B, CS, CSF1R, CTLA4, CTNND2, CTSB, CXCL1, CXCL10, CXCL11, CXCL13, CXCL2, CXCL3, CXCL8, CXCL9, CYBB, CYC1, CYCS, CYP27B1, DAB2, DAPP1, DARS2, DCN, DDHD1, DDHD2, DDX28, DECR1, DERL1, DERL2, DHODH, DLAT, DLD, DLST, DMAC2L, DNAJC15, DNAJC3, DNM1, DNM1L, DNM2, DNM3, E2F3, EARS2, EBI3, ECHDC1, ECHDC2, ECHS1, ECI1, ECI2, EDEM2, EDEM3, EGR1, EGR2, EHHADH, EIF2AK2, EMC9, EPB41, ERAP1, EREG, ERGIC2, ERO1A, ETAA1, ETFA, ETFB, ETFDH, ETS1, EXT1, F12, F3, FABP1, FARS2, FASTKD5, FBXL2, FCER2, FCGR1A, FCGR2A, FCGR3B, FCRL1, FCRL2, FCRL3, FCRLA, FFAR2, FH, FIS1, FLNA, FOXP3, G0S2, G6PC2, G6PD, GAD1, GALNT2, GATA3, GATB, GATC, GBP1, GBP2, GBP4, GCDH, GCH1, GDAP1, GFM1, GFM2, GINS2, GJB2, GLS, GLUD1, GMIP, GOLT1B, GON4L, GOT1, GP1BA, GPR183, GPT2, GPX1, GRAP2, GRHPR, GRK3, GRSF1, GSDMB, GSDMD, GTPBP3, GUF1, H6PD, HAAO, HACL1, HADH, HADHA, HADHB, HARS2, HAVCR2, HCAR3, HEMK1, HERC5, HERC6, HERPUD1, HHEX, HIBCH, HIF1A, HKDC1, HLA-DMA, HLA-DMB, HLA-DPA1, HLA-DPB1, HLA-DQA1, HLA-DQA2, HLA-DQB1, HLA-DQB2, HLA-DRA, HLA-DRB1, HLA-DRB3, HLA-DRB4, HLA-DRB5, HMMR, HOMER2, HP, HSD17B4, HVCN1, HYOU1, IARS2, ICAM1, ICOS, IDH1, IDH2, IDH3A, IDH3B, IDH3G, IDO1, IER3IP1, IFI27, IFI30, IFI35, IFI44, IFI44L, IFI6, IFIT1, IFIT2, IFIT3, IFIT5, IFITM1, IFITM2, IFITM3, IGH, IGHMBP2, IGIP, IGK, IGL, IGLL1, IGSF6, IKBKB, IKBKG, IKZF2, IL10, IL10RA, IL12A, IL12B, IL12RB1, IL16, IL18, IL1A, IL1B, IL1R1, IL1RAP, IL1RN, IL20, IL23A, IL23R, IL27, IL31RA, IL3RA, IL6, INF2, INHBA, INSIG1, IRAK1, IRAK2, IRAK3, IRAK4, IRS1, IRS2, ISG15, ISG20, ITGA6, IVD, KDELR2, KGD4, KITLG, KLF1, KLHL6, KLRF1, KLRG1, KMO, LAG3, LAMP3, LARS2, LDHAL6A, LDHAL6B, LEF1, LEP, LGALS1, LGALS12, LGALS3BP, LGALS4, LGALS9, LGALS9B, LGALS9C, LILRA2, LILRA4, LILRA5, LILRA6, LILRB5, LMAN2, LMNB1, LONP2, LPGAT1, LRPPRC, LRRK2, LY75, LY86, LYZ, MALSU1, MAN1A1, MANEA, MANF, MAP2K1, MAP2K4, MAP2K6, MAP3K3, MAP3K4, MAP3K7, MAP3K8, MAPK8, MAPT, MARCHF5, MARCKS, MARCO, MARS2, MCCC2, MCM10, MCM2, MDH2, MEGF10, MERTK, METAP1D, METTL17, MFF, MFGE8, MGLL, MIEF1, MIEF2, MKI67, MMP19, MN1, MPC1, MPC2, MPEG1, MPV17L2, MRC1, MRM1, MRM2, MRM3, MRPL1, MRPL10, MRPL11, MRPL12, MRPL13, MRPL14, MRPL15, MRPL16, MRPL17, MRPL18, MRPL19, MRPL2, MRPL20, MRPL21, MRPL22, MRPL23, MRPL24, MRPL27, MRPL28, MRPL3, MRPL30, MRPL32, MRPL33, MRPL34, MRPL35, MRPL36, MRPL37, MRPL38, MRPL39, MRPL4, MRPL40, MRPL41, MRPL42, MRPL43, MRPL44, MRPL45, MRPL46, MRPL47, MRPL48, MRPL49, MRPL50, MRPL51, MRPL52, MRPL53, MRPL54, MRPL55, MRPL57, MRPL58, MRPL9, MRPS10, MRPS11, MRPS12, MRPS14, MRPS15, MRPS16, MRPS17, MRPS18A, MRPS18B, MRPS18C, MRPS2, MRPS21, MRPS22, MRPS23, MRPS24, MRPS25, MRPS26, MRPS27, MRPS28, MRPS30, MRPS31, MRPS33, MRPS34, MRPS35, MRPS5, MRPS6, MRPS7, MRPS9, MRRF, MS4A1, MS4A4A, MSC, MSR1, MT-ATP6, MT-ATP8, MT-CO1, MT-CO2, MT-CO3, MT-CYB, MT-ND1, MT-ND2, MT-ND3, MT-ND4, MT-ND4L, MT-ND5, MT-ND6, MTERF1, MTERF2, MTERF3, MTERF4, MTF1, MTFMT, MTFP1, MTFR1, MTFR1L, MTFR2, MTG1, MTG2, MTIF2, MTIF3, MTO1, MTPAP, MTRES1, MTRF1, MTRF1L, MTRFR, MUL1, MX1, MX2, MYD88, MYDGF, MYO19, MZB1, NAIP, NAMPT, NARS2, NCAM1, NCAPG, NCOR2, NCR1, NCR3, NDC80, NDUFA1, NDUFA10, NDUFA11, NDUFA12, NDUFA13, NDUFA2, NDUFA3, NDUFA5, NDUFA6, NDUFA7, NDUFA8, NDUFA9, NDUFAB1, NDUFAF1, NDUFAF2, NDUFAF3, NDUFAF4, NDUFAF5, NDUFAF6, NDUFAF7, NDUFAF8, NDUFB1, NDUFB10, NDUFB11, NDUFB2, NDUFB3, NDUFB4, NDUFB5, NDUFB6, NDUFB7, NDUFB8, NDUFB9, NDUFC1, NDUFC2, NDUFS1, NDUFS2, NDUFS3, NDUFS4, NDUFS5, NDUFS6, NDUFS7, NDUFS8, NDUFV1, NDUFV2, NDUFV3, NEK7, NELL2, NFKB1, NFKB2, NFKBIA, NFKBIZ, NKX3-2, NLRC4, NLRP1, NLRP3, NOD2, NOX4, NPHS1, NPHS2, NR3C1, NRP1, NSUN4, NT5M, NTSR1, NUBPL, NUCB2, OAS1, OAS2, OAS3, OASL, OAT, OCM, OGDH, OGDHL, OLR1, OPA1, OSCAR, OTC, OTOF, OXA1L, OXCT1, P2RX7, PANX1, PARS2, PATJ, PAX5, PC, PDCD1, PDCD1LG2, PDE4DIP, PDHA1, PDHA2, PDHB, PDHX, PDIA4, PDIA6, PDK1, PDK2, PDK3, PDK4, PDP1, PDP2, PDPN, PDPR, PEX1, PEX10, PEX11A, PEX11B, PEX11G, PEX12, PEX13, PEX14, PEX16, PEX19, PEX2, PEX26, PEX3, PEX5, PEX5L, PEX6, PEX7, PFKFB2, PFKFB3, PFKFB4, PGD, PHYH, PIAS4, PIGK, PILRA, PINK1, PIPOX, PKM, PLA2G2D, PLA2G5, PLAUR, PLCL2, PMAIP1, POGLUT2, POLG, POLG2, POLRMT, PPARGC1A, PPIB, PRDM1, PRIMPOL, PRKN, PRPS1, PRPS1L1, PRPS2, PSAT1, PSMB10, PSMB8, PSMB9, PTCD1, PTCD2, PTCD3, PTGES, PTGS2, PTRH1, PTRH2, PTTG1, PXMP2, PXMP4, PYCARD, PYHIN1, QRSL1, RARS2, RBKS, RELA, RELB, RFESD, RGN, RIPK1, RMND1, RPE, RPGR, RPIA, RPS9, RSAD2, S100A8, S100A9, S1PR5, SAMD9, SAMD9L, SARS2, SCARB1, SCARF2, SCO1, SCO2, SDC1, SDC4, SDHA, SDHAF1, SDHAF2, SDHAF3, SDHAF4, SDHB, SDHC, SDHD, SDS, SEC16B, SEC24D, SEC61G, SECTM1, SEMA4A, SERPINB9, SERPIND1, SERPING1, SESN2, SFN, SFRP1, SH2D1A, SH2D1B, SH3BP5, SIGLEC1, SIGLEC14, SIGLEC5, SIGLEC7, SLAMF1, SLC11A1, SLC17A3, SLC22A12, SLC22A2, SLC22A8, SLC25A17, SLC25A4, SLC25A46, SLC26A4, SLC27A2, SLC2A1, SLC2A3, SLC2A4, SLC2A5, SLC30A4, SLC4A4, SLITRK4, SMPDL3B, SOCS3, SOD2, SP100, SP110, SPCS3, SPI1, SPIC, SQSTM1, SSBP1, SSPN, SSR1, SSR3, STAB2, STAP2, STAT2, STAT4, SUCLA2, SUCLG1, SUCLG2, SUGCT, SUPV3L1, SURF1, TAB1, TAB2, TAB3, TACO1, TAF15, TALDO1, TAP2, TARP, TARS2, TBX3, TEFM, TEK, TFAM, TFB1M, TFB2M, TFF1, TGM2, THEMIS2, TIMD4, TIMMDC1, TIPE2, TKT, TKTL1, TKTL2, TLR2, TLR8, TMEM126B, TMEM135, TNF, TNFAIP2, TNFAIP3, TNFRSF11A, TNFRSF17, TNFRSF1B, TNFSF13B, TNIP3, TOLLIP, TOP1MT, TRAF1, TRAF6, TRAM1, TRAM2, TRAP1, TRIT1, TRMT10C, TRMT61B, TRMU, TRNT1, TSC22D1, TSFM, TTC19, TUFM, TULP1, TWIST1, TYMS, TYROBP, UBD, UBE2C, UBE2N, UGGT1, UMOD, UQCC1, UQCC2, UQCC3, UQCR10, UQCR11, UQCRB, UQCRC1, UQCRC2, UQCRFS1, UQCRH, UQCRHL, UQCRQ, VARS2, VEGFA, VENTX, VPREB1, VPS35, VPS4B, VSTM1, WARS2, WT1, XBP1, XCR1, YARS2, ZNF318
